Paper: PMC13434658
Source: Rummagene, which extracts columns of genes from supplementary tables. Genes are given as human symbols even where the study used another organism, and not in the table's order.

Column: 41419_2026_8943_MOESM9_ESM.xlsx-DDX20_Specific_interactors_1_3-Gene_names
Genes (295): HNRNPA0, CTTN, NSUN5, COPG1, POLRMT, MRPS15, ACTN4, PPP1R12A, MYO1C, COL13A1, TMOD3, MYO5A, ERCC3, LUZP1, UBR4, MYH14, FNDC3A, EPRS1, RPP14, EXOSC1, LAMTOR1, CPSF7, SFPQ, EGFR, ALYREF, CCT3, TBL2, INF2, HNRNPF, TRIO, RPN2, SRRM1, ACTG1, RPSA, DST, ACTB, BAG2, KHSRP, TMPO, TFAM, AIMP1, HNRNPU, FLNC, EIF2AK2, SVIL, DNAJC9, PWP2, DIAPH3, HACD3, G3BP2, LAMC2, EIF2S1, RAD50, DDX18, KEAP1, PPIA, MAP1B, CAPZA1, EXOSC3, CEP55, SMC2, CSDE1, WDR36, LSM12, RPL38, RPS21, MYO1E, ARF4, NEXN, STRAP, CNOT12, CORO1C, MYOF, MCRIP1, DHX36, PTBP1, UTRN, NMNAT1, PUM2, TRMT112, KIF14, YTHDF2, MYH9, ITGB4, ITPRID2, NCAPD3, RASAL2, MAPRE1, SERBP1, S100A6, IARS1, ZNFX1, TLN1, KIF2A, EDC4, CYFIP1, TRMT10C, MRPS23, LIMA1, COPA, SURF4, EXOSC8, RAI14, DPM1, EIF4E2, GTPBP1, RARS1, CLASP2, YWHAQ, ITPR3, STIM1, LOXL2, TBL3, AP2M1, PPP6R3, PSPC1, AFDN, DARS1, GOLGA2, SDCBP, CTNNB1, DECR1, MGST3, TUFM, SPTAN1, TOM1L2, HS2ST1, IQCE, PABPC4, IQGAP1, PKP2, NDFIP1, CAPZB, SLC25A10, MRPS7, KTN1, DBN1, MYH10, DDX6, LACTB, CFL1, MYO6, KHDRBS1, YWHAZ, KANK2, SMG6, CEMIP, MYO19, TRMT1L, GCN1, ILF3, PNPLA6, AP2A1, IGF2BP2, HEATR3, PURA, DDX1, JUP, SPTBN1, ANXA11, MRPS14, ARPC4, MAP4, TSLIG3A, ABCF1, LSM14B, PDCD6IP, AP2A2, PTDSS1, MACF1, AKAP1, MRPS35, MICAL2, DNAJA3, TUT7, UGCG, P4HB, RTCB, NONO, CCT6A, TECR, G3BP1, EXOSC4, AIMP2, NIBAN2, B3GALT6, PFKL, TARDBP, KRT7, CHMP4B, LARS1, ARPC5L, FLII, HSPA8, KRT19, SLC25A5, UPF1, DDX20, IQGAP3, CLTC, HSPB1, SLC25A1, IFI16, USP10, PHLDB2, ESYT1, LSG1, CLASP1, GEMIN4, FAM120A, EIF5B, WDR11, ACTN1, RPL24, MRPS12, S100A11, SMU1, ARPC3, MPRIP, KRT18, HSP90AB1, SSR4, TJP1, KIAA1217, TRANK1, ACTBL2, CKAP5, NACA, KPNB1, SLC2A1, ARHGEF40, ILF2, PTCD3, SMURF2, MTPAP, PFKP, TOMM20, CAVIN2, PRC1, NCAPG2, PLEKHA5, LIMCH1, MYBBP1A, DOCK7, TJP2, ANXA1, AP2B1, MYO18A, RTRAF, ASPH, FLOT1, KARS1, VIM, TRIM25, CTNND1, KDELR2, KRT8, TYK2, PLAT, TTC3, SLC25A3, CAPRIN1, JARID2, MYL6, DAP3, PGAM5, LRRC59, WDR3, FNDC3B, CMAS, MYO1B, MRPL16, PICALM, EWSR1, ARHGEF2, CPSF6, MVP, FLNA, TMA16, TEFM, JAK1, DHX37, EXOSC7, NCKAP1, HNRNPK, CNOT9, SRP9, FLNB, PARP4, CKAP4, TMEM131, ESYT2, ACLY, PPP1R9B, ZBTB7A
